Paper: PMC13562643 (part 2 of 3)
Source: Rummagene, which extracts columns of genes from supplementary tables. Genes are given as human symbols even where the study used another organism, and not in the table's order.

Column: 44321_2026_484_MOESM2_ESM.xlsx-2-MAF_summary-HGNC_ID
Genes (1456): METTL18, STX10, FREM2, TJP2, RANBP3L, CFAP91, ARID4B, USP11, TANGO6, POLR2A, VMP1, KCTD9, PARP6, CNPPD1, KIF26A, PXN, DNMBP, STX11, KMT2C, SRSF6, PRDM15, GVQW3, ITSN1, ACACA, CDCA2, PTGER4, APOL5, MYO7A, TENT4A, ZFPM2, ZFHX3, CROCC2, UMODL1, ZNF154, MT-ND4, MIA3, FHAD1, SHROOM3, TDRD7, CRACDL, FMNL1, PSMB11, ZNF514, HMGA2, RNF17, MMRN1, ARHGEF4, RUBCNL, ESS2, CEP164, ITPRID1, ITGB1BP2, PRRG4, CLU, ABL2, MRPL19, ZNF451, EIF4A1, MAU2, PRKCE, SSC5D, CEP192, WDFY3, EFR3A, BIRC6, ZCCHC14, SNX6, SLFN5, COQ10A, CNR2, GPR63, TMEM131, CARD16, ZNRF4, DCTD, MRPL24, MEGF8, ARHGEF40, SIPA1L2, PWWP2A, RPS6KA2, MYO15B, FRY, RGS3, BCL2, NFRKB, GOLGA2, GGA3, GUCA2A, CNTN1, CXorf38, SH2D3A, GAK, PMEL, SFXN4, NAA20, OR13G1, OR8K3, SYNGR4, INPP5E, BOC, ZFP64, UBE2D4, LUC7L, NUP85, IPO4, IL6ST, KCNA5, GLUD2, FANCM, ATG4B, ZNF266, LHCGR, INTS1, RYR3, OR10H4, ERLIN1, TRIM22, TAF6, DHX8, KIAA1210, REPIN1, NDUFB5, POGK, LPIN2, VIM, HES7, SPACA1, PCSK7, HARBI1, GALNT14, ANKUB1, OR11H4, PLCD4, TET1, POLA2, NLRP12, TMC5, ABCA1, PLCL1, ANOS1, CRY2, ANG, COQ6, PRSS35, CREM, TNPO1, CDHR5, NCOA6, MAPK4, ANKS3, RMC1, SUPT6H, SH3PXD2A, VPS53, OVCH1, MYOM3, ZNF141, ASPM, TBC1D22B, COL5A3, MAPK8IP2, NFIX, ADGRD1, CIC, NOP53, APC, GDF6, SULT6B1, TEX10, SLC44A4, CLK2, FBXW8, AJM1, DOCK1, BAIAP2L2, BMX, WSCD1, PIP5K1B, CUEDC1, RNF19B, PIK3R5, ZNF524, SH3D19, ADAMTS17, AGL, NOLC1, STAG2, MOV10L1, IL4R, SMTNL1, TIAM1, SPATA2, COL6A2, CCNF, ZNF821, DHX15, BNIP1, IRF3, PDIA6, NELFA, CPAMD8, FBN1, DDX17, KDM4A, TAF15, DOCK9, GTF2H1, GRIN3A, DDHD2, PSMA2, MKLN1, UBXN6, ELANE, SLC6A3, RGSL1, RET, ANKDD1A, ZNF605, SLC30A9, OTUD1, SEZ6, MYF6, MTOR, CAST, RC3H2, GABBR1, MCF2, LRRC43, EYA1, CLUH, SLC7A3, BMP2K, POMP, RPRD2, USP9X, KPRP, GLB1L, EPN1, SLC12A5, DGKZ, ADAM7, SERPINE1, DPYSL2, GPATCH8, NEIL3, LRRC37A3, AUTS2, THSD7B, MYO5C, OR9G4, BEST2, NCR1, TAS2R13, TACC1, WDR7, SLC4A1, CERCAM, URB2, NBEA, SCARF1, PALLD, SRRT, CUBN, BEND5, EFCAB12, ST3GAL2, IL17RE, NLGN4X, LAP3, AGGF1, FBN2, UPF2, ZNF317, BRINP3, GTF3C2, CYP4F2, DSG4, KBTBD8, SIGIRR, CCDC15, PRTFDC1, JPH2, ANXA13, MYO1C, KCNN1, SCARA5, SLC30A6, ZRANB2, CFAP65, GFM2, DNAI4, CCNB3, FGD1, SLC27A3, WNT10A, C2orf69, MAGI3, NGRN, SCNN1B, CEP97, PKD2L2, UBTD1, MUC5AC, TLL1, AIFM2, ASGR1, ARMCX4, FOXO4, TNPO2, NAV2, KANSL1, LY6K, HOXB1, TMPRSS6, BAP1, OSTF1, FCN2, TBX2, PRPF31, APPL1, ROM1, SDK1, DLEC1, HCLS1, PKN1, RBP4, LOXL3, KDM4C, GNAL, PACC1, DGKG, PCDH9, VSIG10L2, CAMKK1, ARSL, ZFYVE19, GRIA3, ASXL2, FUT4, SLC22A11, MTNR1B, PEX12, MICAL2, FSTL3, NR2F6, FN1, CIRSR, ZNF768, CLIC4, MASTL, DNAH5, SNX30, ANKFN1, NECAB2, UFL1, XRRA1, DIS3L, AGXT2, CPEB4, SLC26A1, TENM4, SLC28A3, TRPM1, TULP2, KRT35, PIK3C2B, DOCK6, HS3ST1, PLEKHH2, CLDN16, SACK1A, MYSM1, USP31, CLPTM1, SLC31A2, SNRNP70, OTUB2, NCOA1, ACAN, C10orf71, SOWAHD, C5orf34, NBEAL1, FOXN3, HPS5, L1CAM, FBXO21, CDH19, TMPO, BCDIN3D, ACSM3, RRM2, TCEAL4, NHSL1, DMRTA1, PBK, CHST1, ZNFX1, COL13A1, GDF15, MAP1A, DENND5B, ZNF669, TOMM34, VWA8, KICS2, AIF1, RYR1, ZNF226, SCN10A, MPRIP, ENTPD7, BCLAF3, RAD9A, HSPD1, TMOD4, GADL1, HPS1, CCDC146, ARPC2, EDEM3, CCDC73, CTC1, C1QTNF3, LRFN5, KMT2B, UNC80, RIMS2, MCL1, ENC1, NFX1, KLHDC7B, AMPD3, ADAMTS2, KIF3C, LRRC4B, KCNH6, TMEM192, METAP1, CHRNA4, PRDM2, POLA1, SPIN1, VMA21, RUSC1, ERCC6, NCAPD2, POLE, MLEC, BTN2A1, RIC1, CADM1, TRIM21, CYFIP2, NLRX1, PROZ, BSCL2, RAB26, PAQR3, PCDHB7, ATXN10, OR4A47, RIPOR1, INVS, FCSK, CARMIL2, ZNF444, CDK5RAP2, ELN, CD6, ANKRD63, QRICH2, SLC6A6, FAM9A, DOCK3, EYS, PPP1R9A, MIS18A, TRIM33, STK17A, MROH2A, SGO1, GYG2, CYB561D1, PKHD1, TIGD3, BRDT, GRIN2A, VPS11, PITPNM1, ATP13A5, TCHH, TM9SF3, DPYS, POU3F3, TCF24, ZNF385B, CLDN1, FSCN2, YLPM1, NDUFB1, DCST1, NCAPH, PIK3CD, FPR3, GRPEL2, SPP2, ANKRD9, RUVBL1, ALG5, MAN1A2, PLCB3, OR4K5, EHD2, C2orf81, EXT1, AFDN, GPR37, SYBU, OR5B12, SLC12A1, TFEB, RPGRIP1L, DUOX1, HERC1, SETD7, SLC6A12, NID2, SCPEP1, HID1, U2SURP, KLHL36, MORN1, HMGCS2, CEP85, DHX30, TMEM222, TRABD2A, CDH9, CD93, FZD3, EEF1D, DENND3, HP1BP3, ACSBG2, ARHGAP45, TBL3, ZNF532, SMAD7, HSD17B8, INMT, SEC63, ITPRID2, TBX15, GLIS1, ATRNL1, NXF1, CCDC170, NISCH, SMC2, TMEM101, MELK, LGALS3BP, LMO7, PBX3, GTF3C4, TRPM2, SHANK1, TRIP12, TPST2, ANK3, CCDC154, PALS1, PLCG2, PLEKHA3, PGAP4, MEF2D, GJB1, IFNA5, ANXA11, GPR4, CNTN3, COG5, TRIL, ZFHX4, ZNF488, ZNF292, ZNF251, NUCLEOLIN, LRRC15, EP300, ABCA8, UBE2O, MRGPRG, ZDHHC4, GSDMA, KLHDC4, NCOA3, ARHGEF10L, MCOLN1, TM9SF2, SF3B2, PLG, EPHB6, JPT2, DPF1, KALRN, TSNAXIP1, PDZD7, TNFRSF1A, MUL1, BBS10, SLC15A1, TRAPPC2L, TMEM215, PTGES3, NCMAP, YARS1, FBXL4, CCDC81, ADGRB1, WNK2, ANK1, NPHP4, KCNV2, ZNF770, SPTA1, RTL1, NLRP13, DNAH8, ANO1, TNXB, CSMD3, FAM240C, TCF19, VPS37B, PRR23C, SENP6, ZNF638, RTL4, CSMD2, ITPR3, GPAA1, IGDCC3, ADCY9, TMOD1, SLC39A12, NOD1, MORF4L2, CFAP221, FHIP1A, CSRNP2, COL5A1, SETD2, MANSC4, HCN3, IL33R, PNMA3, PTCHD1, HEATR5A, DISP1, GDI1, ADGRA3, RLIM, INPP5D, AP1S3, ENAM, CCDC122, CSPG4, PIP5K1A, ZNF479, DIP2C, CR2, IFT140, ORC1, TM7SF3, CUL9, OCRL, ATG9A, ACSM6, AFAP1L2, ADNP2, MYH7B, TRMT1, MYOF, ATG2A, NBEAL2, ADAMTS19, F8, EPHA7, GSE1, YIPF3, CXXC4, POLR3A, CCDC141, PYGO1, CDAN1, HERC4, ZNF620, MCM3AP, INTS10, SETD1B, CD109, UNC13B, SENP1, LMAN1L, TASOR2, SNX24, THUMPD3, ALYREF, SPP1, ZNF136, KCTD13, WDR93, SLC25A27, BBOF1, OXTR, ZIC5, INPP5J, NUDT6, UBE3C, CASKIN1, MCM9, RALGAPA2, KATNAL1, ZNF133, DCHS1, ZSCAN22, RNF144A, PIK3CB, SLC1A7, ITGA7, ADGRG4, APCDD1L, FBXL13, TTBK2, PDGFB, BAG4, FERMT3, PBRM1, CRYBB3, IFTAP, VGLL4, RLF, CCDC175, LRP2, GTF2H3, FAM117B, KIFAP3, OXSM, ADGRL1, MYBBP1A, SCAF8, MZF1, GPR75, RRAGC, ZSWIM6, TAS2R1, EHBP1L1, KPNA1, ZNF513, ZBTB4, AKAP11, PFDN5, TSC22D1, NIPAL1, UBXN7, ACP3, MAGEB6B, KATNIP, BMP7, KIF5A, CLCA4, FAM186B, FLNA, PRPF8, VAV2, KSR2, ECI1, TLR5, RTL9, WASL, TMEM210, OR2F1, DCST2, XRCC6, HERC6, SLC2A8, PER1, HINFP, EPHB4, N4BP2L2, ZNF761, FAM171A1, HLA-DMB, ASPNAT, LRRC14, POU2F2, CHERP, DENND5A, PPP1R13L, UGGT1, GPT, PACS1, DCBLD1, MARS1, HOXD3, SLC9A2, OR6C74, MYH4, ACACB, DLG3, UBQLN3, ALDH1B1, NYAP2, UNK, ITGA6, GAB4, IL16, UNC79, LAMA2, PIP4K2A, ACSL3, WDR90, RBM6, LYSET, EDIL3, IQGAP2, XRCC1, GORAB, GPR37L1, PPP1R15A, KCTD12, SLC7A4, PAXBP1, MYH14, OGT, RPAP2, NDUFS2, ARIH1, SVIL, OTX2, SEMA3F, ZNF235, LY75, NALCN, LRP5, IGF2R, RNF151, SMC6, PRMT7, PRRT3, ANAPC4, LUM, EIF2S2, DCAKD, HECTD3, FETUB, LARGE2, SMC1B, SLC16A13, VPREB1, SVEP1, CD163L1, TLCD4, KCND1, FGF22, HDHD5, GUCY2D, EPX, GET1, MBD1, PHLPP2, TMCO4, SPATA20, TIMELESS, PRDM16, PARD6G, SCD, PTGDS, PTPRZ1, DNAH10, RAD54L2, ZNF256, PRG3, MYBPH, GPR179, NSFL1C, MRGBP, LNX1, ERCC3, MIDEAS, HIVEP3, POLK, SHISA7, NCR3LG1, COL24A1, AASS, COG2, MAPKBP1, CSRNP3, ARAP3, H1-7, PIP4P1, CPNE2, RAB27A, ATG2B, PRRG1, TMEM121, GTPBP2, NR2E3, INPPL1, ATG16L1, PSEN2, SALL1, MKRN2, SLC15A5, ATG4D, KIFC2, HDAC11, TSLIG2, WDR24, SZT2, HKDC1, OR51B4, ELMO2, COL4A2, BDP1, KDM6A, LTB4R2, TRIM66, IGFN1, DSCAML1, PCDH1, COG3, CEMIP2, LAMA3, VIL1, PPFIBP2, TRMT6, DYNC1H1, CHST15, TMEM150C, MRPS23, CDKN1B, MAPK1IP1L, COL2A1, EPHA6, RB1CC1, BRCA2, PGBD2, THNSL1, MAP1B, RIN2, BIRC7, FOSL2, PHF24, ETS2, ATXN1L, CAND2, KDM2A, CNTROB, TACC2, KMT2E, HNRNPF, COL12A1, WRAP73, EFEMP2, HIVEP2, LRP3, TTLL5, CCDC180, MANBA, PRKAR1A, P2RX7, PLK1, PHF14, MXD4, VSX1, HMCN2, CACNA2D4, WNT4, DDX10, NAA25, CRIP2, IRGC, LARS1, CFAP99, SGTA, LGR5, ALOX5AP, DNAH1, POFUT2, VHL, ARHGAP39, TWNK, PLPP5, NLRP2, ZNF30, RAB11FIP2, C19orf67, ZNF598, HAX1, SLC52A1, DNAI1, TBC1D15, CR1, FSIP2, KIF7, ABCA13, SNX19, SLC22A3, SPEG, GCLC, STAU2, BRPF3, SPRED1, SLC17A8, SLFN14, TIMP2, CXCR5, COL7A1, FAT1, VARS1, NFATC1, XRCC5, ANKDD1B, GLA, CD226, CIROZ, TSHZ3, MED16, CLCN7, REPS1, PRRC2C, TRAFD1, INSIG2, IPO8, ATRX, ZRANB3, DPYSL5, PYGB, SPG11, DNAH14, PCNT, TRIM3, KIAA0753, PDE1A, USP38, SMYD5, TOB2, CDH22, SOX13, DCDC1, MX2, CKAP4, SLC5A12, MSH6, FH, NSD2, TNRC6C, ABCC6, NEK2, AGRN, RAPGEF5, ZNF804A, ARRDC1, USP9Y, RPIA, SLC17A5, SEPTIN12, SLX4, ADH7, NPR2, AFF4, MYT1, RP1, FRRS1L, PRR23A, STS, PFKL, ZAR1L, KIAA1614, MYO5B, MYH10, DNMT1, FAM193B, KIF21B, MTRF1, EXOC1, ACSL1, ALOX5, AHCYL1, TTYH3, EIF4G2, CUL2, MT-CO1, GOLGB1, METTL21A, ROCK1, THEMIS, ARHGEF12, KDM3B, DDX42, SYDE1, ZNF790, TOGARAM2, PIK3R6, STAB1, TTC27, CLDN25, ARVCF, THOC2, PRPF40B, KAT6A, TNFAIP3, HHIPL2, ERVFRD-1, ZNF619, CA3, IPCEF1, PYCR1, NUP155, STXBP5L, SLC35A2, SLC12A3, TOP3A, MACIR, ESYT1, SPTBN5, JAM3, DEUP1, PLXNB2, RABGAP1, PABPC1L, SLC22A1, KIF11, AKR1C8, TMF1, CCDC157, TANC1, AKNA, VPS13B, HNRNPA3, LRRC24, PRKDC, GRIK3, CISH, ARIH2, PRKCD, WFIKKN1, ARHGEF33, PARD3B, ADPRH, OR2S2, ITGB4, DGKD, PKDREJ, CRTAC1, PRPF38B, SSMEM1, ITPR2, HPF1, NOP9, TRRAP, CHD7, ZNF813, POU6F2, KLF15, UBAC1, COL11A1, CNGB1, TMEM151A, ZNF99, FILIP1, CD300LG, GCSAML, LILRB4, THOC5, CCDC9, CHD1, HAS1, RAB37, MBOAT1, WDFY2, ENGASE, HMGXB3, BCL6, ANKRD24, PCBP3, RANBP2, DKK2, ERVV-1, IGSF9, DACH2, POLR2F, DCAF8L2, CCDC87, TDRKH, C2CD2, LRTM3, DNHD1, PES1, CENPU, CNOT1, PPP1R26, KIF20A, HTR4, WSB2, HDAC10, NUMA1, ZNF274, TBC1D22A, ARFGEF2, HOXB4, LRRTM3, PLCG1, CAD, PCDHGA5, GATAD2A, ARHGAP12, OR51I1, SRMS, NCOR2, IFNAR2, MUC2, SELENOI, ZBED4, VPS36, DDX53, CACNA1A, SCN2A, STRA6, COL25A1, FREM3, ADAMTS18, TTC28, SEC23B, BDNF, LAMB2, RAD54L, TTC16, TFR2, NT5E, VIT, SLC6A19, DIPK1A, CEP350, NCAN, GBX1, RNF213, MYCBP2, DHX34, PATL1, CELF5, APOL6, EPG5, IDO2, CCDC93, DPP4, TRIM26, C1orf116, SDHAF3, STARD6, LDLR, OAF, TM7SF2, ADAMTS20, LONP1, MAP10, RUNX1T1, METTL1, SERPINA5, OSBP, NFATC2, CMTM1, REEP6, ATP2A3, L3MBTL1, SYNJ1, LRRC9, SSX5, SLC2A1, LRCH1, CELA3B, AGBL5, RRP1, HIPK3, THSD8, TRIM8, KRTCAP2, PPP2R1B, AGBL1, RXFP2, ZNF860, TNC, COL17A1, WNT3A, FAM186A, PRAM1, MYLK2, MFRP, WDR6, ANKRD6, BTBD6, DUSP11, NVL, CNTNAP1, COPG1, MVP, FLOT2, NOVA2, CCDC142, NIP7, CENPT, G6PD, KMT2D, ORC2, MFSD1, HTR1A, SHBG, PDZD2, SESN1, TMX2, ICE2, NRDE2, PSME3, AJUBA, PIP5KL1, ANPEP, WNT16, GFY, NPAS3, SLC23A3, VWA5B1, PSMA4, ARID4A, SATB2, THOP1, CPSF4, MED28, CELF4, LRRC56, ZSWIM8, CHD1L, MMS19, CANT1, MCF2L, MAP3K5, MCAT, KAT5, NMD3, ISG15, PDPR, ADAM12, WARS2, EIF4ENIF1, PCLO, LAMC1, ZNF91, BTN2A2, TNRC6A, SREK1, FOXB2, TEX55, SH3TC1, PLA1A, GIGYF2, STAG3, CLSTN1, MSANTD4, ZNF236, TPX2, COL1A2, BAZ2A, VRTN, PPFIA1, ZFR2, ATP2A2, DNAH2, FAM20B, PRUNE2, BICRAL, CREB1, SLC75A1, ADRA1D, SYNE3, IL12RB2, ACVR1B, GABRG2, FAT2, CDKL5, ZNF592, CACNA1C, CLSTN3, CD96, DAAM2, UBQLN2, KNDC1, D2HGDH, MKS1, DNAI2, SUCLA2, ZNF283, SON, MAP3K21, ZNF776, MUC4, CELSR1, ASCC3, LYPD6, ADAMTS10, SPAG17, CWH43, DOCK10, HOXC8, LPO, RYR2, IBA57, HDGF, GFAP, GRSF1, NTPCR, TSPOAP1, C14orf180, NODAL, TDRD6, RELCH, SLC25A42, SPNS3, SLC38A10, CCDC66, WLS, CEP152, CEP295NL, CCDC97, USP34, STT3B, LRBA, ANKRD36, WDR97, SLC1A2, ZMYM3, SEMA3A, PDZRN3, ANGEL2, RBM23, PELP1, PCDHB5, SFPQ, SEMA4G, COX11, SULF1, APOB, MYH7

Column: 44321_2026_484_MOESM3_ESM.xlsx-HighUpReg_Centralities-Symbol
Genes (291): BOP1, RPL6, RPL29, CD109, CHTOP, RECQL, APOL1, FUS, TGM2, IGFBP3, RUNX1, EGFR, RPS8, PLOD3, S100A11, MCM5, NASP, YWHAZ, NLGN1, EHD3, CMPK2, PDCD5, PFN1, CAV2, CRYAB, CYP1B1, ERO1A, NCOR2, TMED7-TICAM2, POLR1G, PLOD1, SLC2A14, P4HB, APOF, KRR1, CAV1, P4HA1, ANXA2, DFFB, HNRNPA1, TRA2B, MVP, UBE2I, PGF, SEPTIN8, RCC1, FAF2, DPP9, CAVIN3, PML, PDIA4, ENPP3, RCN1, UFM1, GAPDH, RAN, FTO, MCM7, MYOF, HDAC3, UBA2, PTPN1, PDIA6, PPIA, MTREX, P3H1, MTPN, PWP1, BYSL, SERPINH1, SLC2A1, CAPZA1, KPNA4, PSMB10, P4HA2, SNRPG, FBL, MET, AHNAK2, NCAPH, IFI16, ITGA5, CDCA2, YWHAQ, MCM3, DDX27, RPL5, LGALS3, SAA1, KPNA3, HEATR1, NOC2L, HNRNPAB, SEPTIN9, CRTAP, EGLN3, RNF213, BST2, SEMA5B, SND1, ERGIC1, CD44, BMS1, SCARB1, ARL6IP5, UBE2D2, PFKP, C3, IGF2BP1, MAGED2, PUS7, PSMB9, ERAP1, LRFN1, FAS, DDX47, EBNA1BP2, CAVIN1, H1-5, CA9, RPL23, BBC3, FEN1, SERPINE1, PDLIM1, NAMPT, PEA15, NR3C1, PLXNC1, KCNMA1, TPPP, ALKAL2, MRTO4, ENO2, OLFM2, HSP90AB1, UBA6, HK2, ADM, ENO1, IFIT3, YTHDC2, CKAP4, EDN1, PPIB, YWHAH, LBP, PGK1, GPI, KPNA6, STAT6, TES, AHR, SLC5A1, PA2G4, VIM, RPL8, PDPK1, CALU, AHNAK, CASP8, NUCLEOLIN, LMNB1, IRX3, MX1, MDM2, HARS1, HM13, STAT2, EEF2, YWHAG, NPEPL1, HLA-B, MAPK1, COLGALT1, RPL3, LMAN1, BRIX1, STING1, HSPB8, PRDX4, PPP1R13L, RANGAP1, PLEC, APOB, SRP9, HSPB1, GIT2, PKM, EWSR1, P3H2, NOP2, RBM3, SEMA3A, NNMT, KPNB1, GRIN2B, SP100, MMP14, FLNA, TXNDC5, YARS1, CHLSN, TSR1, EIF5A, PLIN3, ALDOC, PES1, MSH6, MKI67, IRF4, FGF4, BCL2A1, H3-3B, LAMA4, ALDOA, STAT1, LGALS1, DDX60, RPL7L1, RPL27, EIF6, ANXA1, TAPBP, MARCKS, NAP1L1, RPLP1, SLC16A3, GTPBP4, ANXA5, TRADD, CAPNS1, HSP90B1, TPT1, CASP3, TP63, LRP1, PPM1G, DERL1, AAMP, MAP4K4, RPL28, TIMP1, S100A2, SNU13, IGF2BP3, PYGL, XPOT, PSMB8, ANXA4, HNRNPA0, RPL7, TICAM2, ICAM1, PGAM1, NOP53, MYBBP1A, PARP4, DDX18, IGF2BP2, S100A10, PCYT1A, TLR3, RPS6, HNRNPF, CDC37, TAP2, TRIM21, CDK6, OAS3, C1S, H3-3A, NPM1, GYS1, TAP1, BIRC3, CHMP4B, PCNA, EEF1A1, RANBP1, ACLY, DDX41, SUMO1, CCND1, GTF3C1, PLOD2, VWF, PDIA3, RSL1D1, ABCA1, DKC1

Column: 44321_2026_484_MOESM3_ESM.xlsx-HighDownReg_Centralities-Symbol
Genes (374): CGNL1, APP, C6, UQCRFS1, SUCLG1, MRPS22, DECR1, ACY1, MT-ND4L, ECI2, NPL, ATP6V0A1, CDH16, NHERF1, NEU1, ACAD10, NDUFB8, ATP1A1, A2M, ANK3, MDH1, COX6C, ALDH4A1, OAT, FABP1, SELENOO, NDUFC2, CLDN16, AOC1, CTSA, DARS2, HPD, FH, SLC34A3, MTCH2, ACAA1, QDPR, TST, NDUFB4, SLIRP, COX5B, MT-ND4, CAB39, AGMAT, ACADM, MT-ND1, L1CAM, TMPRSS2, GPHN, PCBD1, PHYH, GFM1, ANPEP, COQ6, ATP5F1C, XPNPEP2, KCNAB2, AFMID, MT-CYB, ATP6V0D1, PDZK1IP1, LDHB, UBB, MT-ND2, ALB, IDH2, MT-ATP8, CLDN8, LDLRAP1, SOD3, ALDH8A1, CLCN5, FTCD, MMUT, MT-CO1, CPVL, ATP6V1H, F9, NDUFV2, AQP2, PHB1, CAT, ACSL4, C7, C9, HSDL2, ATP6V1D, TBC1D1, NDUFA5, KCNJ1, SCO2, HMGCS2, NDUFA8, NDUFA10, MCCC2, MIOX, PPIF, APOC3, TUBB4A, GNS, NDUFB11, VWA8, SLC12A3, ERBB4, GLB1, GNAI1, NDUFS6, ATP6V1E1, GCDH, CYP17A1, AASS, HIGD1A, ACAT1, BTD, UQCRB, PDLIM2, MME, GLDC, ESRRG, ALDH1B1, PPARGC1A, GLYCTK, PCCA, GSTZ1, KGD4, UGT1A8, EIF1B, COA6, NDUFS2, COX6B1, PDZK1, ACOX1, KIF5B, GATM, SLC5A2, NDUFS8, AQP7, MRPL37, PDHA1, SLC25A4, SUOX, SLC17A3, PLG, MT-ND5, SLC9A3, PDZD8, RUVBL1, DBT, PCK2, HSPG2, FBP1, NIPSNAP1, NAGLU, PDHB, AHCYL1, UQCRQ, MIB1, RENBP, LDHD, NDUFA13, EGF, NDUFB3, PNRC2, AOC3, DHRS4, MT-ND6, SDHB, APOE, NDUFB6, LHPP, ATP5F1B, ADD1, CYP24A1, ATP6V1B1, LAMB1, HIBCH, MTARC2, NDUFA12, USP11, HIF1A, COQ8A, NDUFS3, L2HGDH, OGDHL, PSAT1, EPCAM, ATP5F1D, DLST, PFKFB2, UGT1A3, UGT1A7, HDAC5, SORD, SLC22A12, ATP6V1B2, HMGCL, NDUFS5, HOGA1, COL4A2, SCO1, UGT1A4, FASTKD5, UGT1A5, WNK4, MRPL19, ASS1, MGAM, MCEE, NDUFB1, EPHX2, SLC34A1, CTH, TSPYL1, CALM1, ACE, PRLR, COX14, RIDA, ARHGAP5, AMBP, ATP6V1F, PALLD, KTN1, QPRT, SLC25A5, SHMT1, PHGDH, SDHA, TTR, RAB5C, NDUFB9, SLC7A8, AGT, DPT, DCP1A, ASAH1, HAO2, NDUFS4, COX4I1, PEPD, CHDH, SELENBP1, HSPA2, ATP6V1A, CYP4A22, UQCRC1, FUCA1, SLC7A7, NDUFV1, SLC30A9, COX7A2, GPX3, SERPINC1, ABCB1, RBP4, SORT1, EPB41L3, ACOX2, HADHA, PRDX3, UMOD, NDUFAF5, ETFDH, ANK2, SDHD, CLUH, SUCLG2, WNK1, ABAT, AIFM1, COL18A1, RSAD1, SAT2, PINK1, MT-ATP6, ACO1, ACADSB, VTN, MYO6, SLC26A6, NDUFB10, PAH, NDUFAF3, AIF1L, PRODH2, EIF5, NDUFA2, UGT1A10, DDX24, ALAD, ENG, MSRA, CLCNKB, ATP1B1, CA2, FOXRED1, ATP6V1G1, APOA4, RPL15, ETFB, NDUFS1, USP19, ECHS1, SERPINA5, ALDH6A1, NMNAT3, HINT2, NDUFB2, ALDH3A2, LYPLAL1, ADHFE1, DAO, LETM1, GLYATL1, WDR74, ACOT2, HSP90AA1, ATP5F1A, SLC4A1, ITPR2, NDUFA9, GLRX5, RAB5A, EPB41L1, COXFA4, KL, PRELP, SLC3A2, MT-CO2, COX7A2L, NDUFA6, ASPDH, DCXR, SLC4A4, GRHPR, NDUFB5, GALM, UQCRC2, CPT1A, BPHL, NDUFA11, FHIT, PLEKHA7, MRPS7, UGT1A9, PRKCD, GSTM3, UGT1A1, MT-CO3, FBP2, MT-ND3, ATP5PF, F11, SLC16A9, PRKAR2A, ATP6V0D2, FABP3, COX5A, SLC12A1, PCCB, ADD3, CD8A, DDC, LAMP1, CYP4F2, SARDH, AUH, CYP4A11, THY1, BHMT, MRPS23, ATP5MK, UGT2B7, ATP5MG

Column: 44321_2026_484_MOESM3_ESM.xlsx-LowUpReg_Centralities-Symbol
Genes (91): NAT10, HLA-B, TGFBI, H4C1, H2AC6, PSMB8, CAVIN1, NUCLEOLIN, H4C11, ACLY, DES, H3-3B, PON1, IRF3, PKM, FUS, YWHAE, SRSF3, TNFAIP6, H2AC13, H2AC11, YWHAZ, APOB, UTP3, H4C4, PPP1R13L, PSMB10, KLK13, H4C5, H4C12, PHKA2, PYGL, ALDOC, ENO1, H2AC16, H2AC15, EGFR, HNRNPH3, SLA, ABCG1, GUK1, TAPBP, NASP, PIN1, H2AC17, CAV1, SRSF6, POLR1G, H4C16, FN1, HLA-C, SNU13, H4C8, EBNA1BP2, PSMB2, ENO2, H4C9, H1-4, PCBP1, MET, H3-3A, SCARB1, IRF4, CCND1, CAVIN3, PLEC, PSMB9, YWHAH, H4C6, PFKP, ALDOA, MCHR1, H4C14, VWF, KDM3A, PES1, H4C2, MAPK1, ANGPTL4, H4C13, H4C3, IGFBP3, VIM, ENPP3, HNRNPU, NNMT, H4C15, CAV2, NPM1, BRIX1, H2BC5

Column: 44321_2026_484_MOESM3_ESM.xlsx-LowDownReg_Centralities-Symbol
Genes (133): NDUFA5, SLC34A1, MT-ATP8, GPT2, ATP6V1G1, MT-ND2, SUCLG1, NDUFA8, DDC, ACO1, GADD45GIP1, ASS1, PFKFB2, UGT1A9, ATP6V1A, NDUFB1, ACOX2, NDUFS3, NDUFA10, NDUFS1, AGXT2, WNK1, PDHA1, APEH, ALB, FBP1, CLCN5, PAH, CDH16, ECHS1, SLC4A4, HPD, MRPL19, AGMAT, NDUFA12, FABP1, ECI2, ATP6V1B1, GGT6, MT-ND5, CLCNKB, NDUFV2, MIOX, MT-ATP6, ALDH6A1, HOGA1, CA2, SLC12A3, NDUFB10, MT-ND6, IDH2, ATP6V1D, NDUFA13, NDUFA9, LAMB1, CST3, ACAA1, MT-ND3, PCK2, ATP1B1, MRPS26, SLC12A1, NDUFB3, GATA3, FTCD, UGT2B7, PRODH2, SDHD, MT-CO1, KL, SLC22A12, MT-CO2, UMOD, NDUFA11, ATP6V0A4, FHIT, ATP6V0D1, MT-ND4, NDUFA2, EPCAM, ATP6V1H, MRPS22, CUBN, ACAT1, PEPD, ATP6V0D2, CD8A, ATP1A1, APOA4, THY1, NDUFB9, OGDHL, NDUFS5, ABAT, EGF, PRLR, HAO2, ARHGAP5, MT-CYB, NDUFB5, SUCLG2, NNT, LGMN, NDUFS2, SLC34A3, OAT, SLC16A9, NDUFV1, MRPL13, MT-ND1, NDUFB4, SLC9A3, PPA1, MT-ND4L, ALDH4A1, COXFA4, ACY1, AQP2, HACL1, APOO, NDUFS4, PDZK1, CSTA, ACOX1, ATP6V1F, KCNJ1, MT-CO3, COX5B, NDUFS8, NDUFAF5, ACADSB, PCK1, NDUFB8

Column: 44321_2026_484_MOESM3_ESM.xlsx-RhabdoidUpReg_Centralities-Symbol
Genes (501): DGKB, CNPY2, RGS20, C3, SEC24D, KCNG4, MS4A2, CAVIN1, DKC1, SEC61A1, HLA-DQA1, RRM2B, SNU13, TPT1, RIGI, GZMA, PLEC, LAT2, CASP8, PROCR, RPL7, TBL3, KLK13, TIGIT, MGAM2, ASPH, RECQL, DERL1, VSIG4, SPRED3, NCEH1, RPL10A, HLA-B, CASP3, ESPL1, HM13, IKZF3, PGF, MMP16, GNAT3, EME1, MTREX, RNF213, ARHGDIB, MARCKS, PSMB8, POLR2H, EPOP, BCAN, GNG4, ADCY2, ERAP1, RRBP1, LILRA1, SEMA4B, MVP, HYOU1, FABP4, SALL4, SAA4, UBA6, MTNR1B, HK2, NPM1, NASP, BOP1, STING1, AIF1, KPNA3, CARS1, LMNB1, COL6A6, MKI67, H6PD, AHNAK2, MED24, ICAM1, DCBLD2, TLR2, LPA, ERO1A, INPP5D, P4HB, ARL6IP5, STIM1, BIRC5, FN1, GTF3C1, SART3, CDK3, DDX21, P3H3, KRR1, NAMPT, GRIN2B, RPL23, KLRC4, LGALS1, CDC25A, SLC2A1, CD2BP2, TGFBI, ARL4A, HMGA1, DHX38, RPL12, ARPC1B, DDX60, IGFBP3, PKM, CCL20, RPN1, CFH, MLEC, CCL18, NEU2, YWHAZ, EFTUD2, ALDOA, PFKP, MMP19, MYO1A, TAP1, KCNMA1, RAD21L1, RPS4X, RPL23A, LRRC59, ASNS, HAS2, PLOD3, PTPRC, PTPN1, SPAM1, MANF, KCNB1, PDE1B, COL6A2, CDC25B, KIR2DL1, FABP7, BBC3, C1R, NCKAP1L, ITGA5, DHX36, GFPT2, TRIP13, CCL4, GNB4, FAF2, OAS2, APOB, TFPI, PDIA6, NCOR2, ITGB2, TAP2, RPS14, H3-7, CDH17, RPLP2, FBN2, SEMA3A, EBNA1BP2, CKAP4, PDIA4, SEPTIN8, STAG3, LCP2, RPS12, CDK7, CANX, TIMP1, IGF2BP3, TRIM22, IKZF1, LBP, LSM2, DSN1, P4HA1, TRADD, FANCI, ATP2A2, CD68, ELANE, MYL1, FETUB, PLK2, MYH1, PPIB, CHRM2, ARHGEF26, MCM7, PIK3CG, IRF4, TXNDC5, STAT1, MCM5, TAPBP, IFI16, GYS1, KIR2DL4, ANOS1, SPO11, IHO1, MCM3, PIP5KL1, MCHR1, CDC25C, IFI35, CR1, TGM2, ACKR2, CAV1, C1QB, CRTAP, KPNB1, APOL1, TEAD4, P3H1, BRIX1, DDX18, CAPZA1, RPLP0, SUMO1, DDOST, HSP90AB1, PLK1, MET, CALR, ALDOC, GANAB, SP100, DDX47, COLGALT1, PRKCSH, PYGB, NAP1L1, TNFAIP6, PLAUR, ITGA10, SND1, TYROBP, CDCA2, KPNA4, MTPN, CACNA2D4, BIRC3, RACK1, SERPINE1, DPP9, SAMHD1, TOP2A, SI, PLXNC1, CHMP4B, BMAL2, SPHKAP, CD163, RCN1, HLA-DOB, VIM, CDC6, CCNA2, YARS1, TM9SF4, YWHAG, P4HA2, NUCB2, COL5A1, PLXNB3, CSK, FGF4, FKBP10, PYGL, PYCARD, BST2, S100A11, MYBBP1A, SPOCK1, OAS1, BRIP1, NHP2, RAPSN, PDLIM7, ANXA4, RGS8, HORMAD1, CD96, C1QC, MX1, UGGT1, DTX3L, NME1-NME2, CD44, DST, LAMA4, PSMB10, RPS6, RPL7L1, KLRC1, LIN7B, PRAME, CSF1, ANXA2, YWHAQ, RSL1D1, APMAP, CLMP, PML, CXCL13, CD74, IRF1, VEGFC, PLOD1, DPYSL3, SKA3, TNFSF13B, CLPTM1L, PES1, HMGA2, NNMT, NSUN2, IPO9, IFI44, SLC1A3, IL38, ZNF512, LRP1, VGLL1, S100A7, ITK, GBP1, NOP2, SLC35B2, ANXA5, RAN, HMMR, MCM4, PEA15, TCF19, PARP4, CTRL, AURKC, PLCB3, IFIT2, CORO1A, NAT10, ATM, RNASEH2A, DDX41, CACNG8, STAT6, ITPR3, ITGB7, TICAM2, ADGRE1, SEC24A, TP63, CXCL1, OAS3, LMAN2, CD38, LRGUK, MSH6, EFNA5, SPHK1, UBA2, YTHDC2, DGKI, RPL7A, SNAI1, MAP4K4, RPS26, SCARB1, PMM2, RELN, FBL, HEATR1, SEMA3C, GZMH, HEPACAM, PSMB9, SAA1, RPRD1B, NCAPD2, TMEM214, PDIA5, RCC1, NUP43, TRIM21, CTNNA2, PCNA, PDIA3, TMCO1, VWF, NOP56, ENO2, G6PD, ACTN3, PLIN3, PUS7, HSPA5, MRTO4, RPL8, BTN3A1, SLC1A2, ACLY, C1S, H1-5, RYR3, RPL27, SERPINH1, CXCL5, TES, P2RX7, RUNX1, PA2G4, WT1, GTPBP4, XPOT, IFIT5, IFIT3, ITGA4, CA9, TEX11, MOGS, SIRPA, S100A10, TMOD4, HK3, TSR1, GNAO1, POLD1, TOP1, ANKLE2, BUB1, CAVIN3, IRS4, IGF2BP1, CST7, NCAPH, STAT2, AAMP, KPNA2, LCP1, IL1RAP, SRPX2, IL33, ANAPC1, DARS1, PRDX4, CMPK2, KCNB2, SEPTIN9, OTUD4, NPEPL1, EIF4A1, SERPINB1, EZH2, ANXA1, UBA7, FLNA, RPS25, IGF2BP2, CALU, UBE2I, SIGLEC14, SLF1, P2RX5, PGRMC2, HGF, CLSPN, GLI2, NUCLEOLIN, HSPB1, LOX, IGFALS, PFKFB4, RAD51D, DFFB, FAS, SAMD9L, VAV1, RPL6, S100A12, FOXM1, TPM2, SLC16A3, CD274, HSP90B1, LAPTM5, GSDMD, ENTPD3, PLOD2, ANGPTL4, LMAN1, ERGIC1, EPHA6, RPS8
